Paper: PMC8769072 (part 5 of 5)
Gene lists read by software from the paper's tables and supplementary files (Rummagene). Names were converted to human gene symbols, whatever the organism studied; row order is not kept.

Column: MSB-18-e10584-s009.xlsx-EV_11a_PTMs_in_Peptides-Unnamed_4
Caption: to identify binding interfaces that overlap with disease mutations (Dataset EV10) or phosphosites (Dataset **EV11**)  Dataset EV11  Click here for additional data file
Genes (1725): FAM171A1, FANCM, EVI5, ZBTB5, BCORL1, OTUD7B, TOPBP1, NSD3, CCDC86, ATF6, SETBP1, ZCRB1, MARF1, TRIM25, ZMIZ2, MAP1B, HNRNPM, STON2, WEE1, UBN2, VGLL2, C10orf71, NR3C1, EGFR, SATB2, MSH4, C6orf132, NR4A1, CDKL5, ZBTB37, TRIP12, ZNF672, CNTN5, DNAH12, RBM27, ATXN2, CEP44, TTYH2, DTX4, ADGRG2, ASH1L, ALAS1, ZFP36, COPG1, PNPLA6, MYOCD, MUC4, RBM34, PPP1R26, NKTR, TPSG1, MAP4K4, ATP6V1C1, SLC35A5, TAF4, HOXD4, ZBED1, ANAPC4, STIP1, RNASEH2B, DCBLD2, AGFG1, PCDHA2, IQCK, YTHDC1, TBC1D5, YES1, PTPN12, FIGN, SLC1A4, ARRB2, BDP1, ZNF462, ZNF287, TEX44, WDR48, REV3L, CMYA5, APBA3, TRIP6, PAXIP1, HDX, DHX8, ZBTB46, PCDHGA12, CLEC11A, PARG, POLA1, HGS, FOXO3, SOS1, IMMT, MYO1E, NPIPB3, H2AC25, OXSR1, C2CD4C, DLGAP4, RNF6, SLAIN2, ROBO1, DNASE2, EPN3, PGM5, UNC119, SELENOH, NBPF8, STK4, PATJ, PEAR1, SRP72, OCLN, PAX8, HK1, TACC2, PEAK1, C16orf54, LSP1, NEK9, LPIN2, TRPM6, CHERP, GRAMD1B, PCNP, PCDHAC2, SF3A1, DUSP5, BIRC6, PCDHGC3, RGPD2, BAHCC1, PRRG4, MTSS1, HNRNPU, SF3B2, ACIN1, SLC7A6OS, PABIR1, DCAF5, TOB1, ELK4, H2AC6, WNK4, ERBB2, BTBD8, AIDA, KDM3B, TMEM252, HIVEP2, CHAF1A, SLAIN1, PCDHGA10, AFG2A, BNIP3, FAM171A2, H2AC12, PTGS1, DDHD2, REEP4, NRDE2, KMT2B, EIF4G3, DLG1, PSMD8, MAP3K21, PRRC1, MUC6, BCOR, ITPKC, MASTL, LARP1, CSNK2A2, ARID2, SCN9A, PRSS41, PCDHGA11, ATF6B, RETREG3, PCDHGC4, SCP2, RNF44, TPX2, WNK2, IPCEF1, ZHX1, RIMS1, KLF5, USP42, CENPC, VPS54, TNIK, ARHGAP35, VPS53, MAP1A, IPO7, PPP1R13B, CYP2U1, MVP, TP53BP2, ADGRA3, ARHGAP32, ZBTB16, ANK3, SECISBP2L, CACNG7, SCN1A, LAPTM5, IKZF1, ALDH2, LRIF1, IRS4, OPTN, MYO9A, NAP1L4, BAIAP2L1, WIZ, KANSL3, TBL3, HSH2D, ZNF24, TNS2, LRIG1, PPP1R12C, AHNAK, TAOK1, EMD, PPP1R9A, CEP131, AMOT, RIMS2, F11R, SH2D3C, BLTP3B, EVL, PDPK1, LPP, KIF21A, GCSAM, LEF1, RER1, HAUS6, CCDC14, RSBN1L, PTPN13, KIAA1217, THUMPD3, C19orf47, PHKA2, FOXO1, NR3C2, SZT2, MKX, LITAF, TNK2, TANC1, ERC2, PHKB, MYT1, SH3PXD2A, SH3KBP1, NDUFB11, SREK1, CDIP1, PLEC, ZNF280D, TBC1D15, ANKRD26, COL27A1, UBE2L6, FAM168A, TTC28, ARSB, PCDHGA2, HOMER3, CCDC6, STAU2, TP53BP1, PARP4, NAV2, VGLL4, ZDBF2, FOS, FAM89A, TSC22D2, POPDC1, PPL, TTLL11, EML4, BLZF1, MED19, HDGFL2, AFF1, FGD1, EMSY, USP25, MSL2, FBXO6, RANBP3, GBF1, GOLGA2, TMEM115, ATP7A, HFM1, RGPD3, MAGEC1, BCL2L13, ZNF227, ANTXR1, LDLRAD4, TCF25, EPHB4, GNG5, MLF1, C16orf46, TM9SF1, ZNF318, PHC3, NFIB, RASSF8, CLIP2, SEMA6D, TRIM28, USP13, PSMD2, CRTC3, CEBPB, EP300, PCDHGB2, MUC5AC, MAP4K1, CGB7, OTUD5, MAP3K10, FMO1, SCYL1, SYNPO2, PQBP1, CCSAP, DTNB, NASP, TP63, WDFY3, MADD, PICALM, LPXN, TOB2, DLGAP5, MYCBP2, TOM1L1, ACE2, RBM46, NUAK1, ENTREP3, CCDC61, NUDT9, SNX30, POC5, TNS4, MOCS3, MNT, TRPV2, FAM117B, NBPF10, FZD5, UBAP2, CAMSAP3, UTY, ZNF292, SMAD1, SPMIP4, PCDHGC5, ZSCAN18, RUNX2, ZNF445, C2CD3, SCAMP4, CXCR4, PIK3C2A, TAF11, EPPK1, DNTTIP2, SLC25A32, NCOA2, HRNR, SP1, PHLDB1, TCF3, SORBS2, SYNM, TCF20, ARHGAP18, PKN1, MYBL2, PHF2, XRN1, EPS15L1, ZNF648, ZNF81, RNF38, MAGED4B, HJURP, NFXL1, SALL1, ZBTB10, GPATCH2L, GULP1, ADD3, SLX9, MRTFB, ATP5F1B, UNC13A, DOCK1, DEFB116, MICAL3, SYVN1, PLEKHA5, NDE1, MACROH2A2, MAPK8IP3, ATAD2, BMP2K, CEACAM1, TMBIM1, MAPKAPK2, EP400, SLX4IP, ZBTB7B, C3orf80, CENPU, CDK2AP1, CLEC2L, PCDHA9, BPTF, PTTG1, ERICH3, FUNDC1, SOX3, MAST1, MCC, ASTN1, NAP1L1, IKZF3, FRMPD4, MTFMT, TMEM114, CARD14, SH3D19, ATF1, RPA2, PRDM8, SYTL2, DIDO1, NUAK2, CBL, NUMB, SREBF1, SLCO4C1, INO80D, ARID1A, ZFHX3, PCDH1, TSEN54, FIP1L1, OSBPL3, SLITRK5, SNCAIP, SPEN, TMEM59L, BICRA, TMF1, EIF4EBP3, RRP15, SASH1, GPBP1, H2AX, ATF2, TXLNB, IFNLR1, MLX, SPTY2D1, MTSS2, PPP1R16B, PCDHGA1, PCYT1A, JMY, FSAF1, CASP8, ARMC6, LIN54, SVEP1, PDZRN4, SCN3A, POGZ, PCF11, PCDHA13, NBDY, PCDHGB6, BUB1, SRARP, CDC42EP1, POMZP3, POGLUT3, MICAL1, LMOD2, RRP12, TGFB1I1, TBK1, BIN2, AXL, SCEL, THEM4, RAB11FIP2, CSF2RB, ESPN, DBNL, POLR1B, EWSR1, CELF1, NKD2, ASXL3, MSANTD4, ADAM17, LCP2, RBM33, IFI16, ZDHHC8, UTRN, TAOK2, TRIM33, LRRC7, SYNPO, PLPP6, KIF2A, MED6, KCTD18, MUC5B, MAPK4, CASC3, PLAGL2, CEP68, SLCO2B1, PDCD6IP, H2AC17, FAIM2, STAP2, PHLDB2, RAPGEF6, SMARCA2, CCDC91, FCRL3, PLXNA2, ATG16L1, NCKAP5L, CNTFR, RBM14, SUPT20H, PARP14, MLANA, USHBP1, CCDC124, CD244, SCAF4, PTPN6, CCDC50, PCDHGB4, FNBP1L, CBX2, CSNK1G1, GTF3C5, TACC1, DLG2, HIRA, PIK3C2B, CEP57, PLEKHO1, MBD1, KMT2C, TRIO, HSF2, KMT2A, ZC2HC1B, KIF26A, YAP1, ARHGEF10, MAST2, DOCK5, SMARCA5, EIF4ENIF1, ZNF423, HMGA2, ZFAND3, EIF4EBP1, NBPF1, SOX6, NPR2, CD14, METTL25, MAGEB18, MIDEAS, SUSD6, ZBTB21, PCDHA4, NFX1, PKP4, RPS6KA3, STK31, CLINT1, ERBB4, SCIN, PTK2, MFSD8, PRDM1, MBNL1, KDM5A, NFATC1, EIF3G, SNX9, DENND3, HMCN1, SP6, PARP10, GGA1, MEF2C, RBM7, RNF11, TAOK3, ABLIM2, SGSM1, GNG2, ACY3, MYCT1, GTF2B, SCAND3, MAF1, BCL7C, FRMD6, PTCH2, PBXIP1, PALMD, DENR, CCDC88C, DEAF1, ZBTB17, FBF1, PLEKHA6, CDCA8, CCDC15, HMCN2, SRRM2, BNIP3L, CEP85, FZR1, AAK1, ARL6IP6, LIMCH1, RALGDS, MICALL1, ABI3BP, POU6F2, ANLN, PNISR, SYTL4, BCAR1, OLIG1, SETD1A, MCM9, AMOTL1, ATP11A, SPATA31F1, DNAH6, ARHGAP45, MDM4, ARHGAP6, PDLIM7, PHACTR4, LURAP1, NOL4L, MACF1, STBD1, HYOU1, MIDN, GLI3, PIM3, PTGS2, PIAS1, ZNF576, INTS6, CUL7, HSF1, RABEP1, ITSN1, CUL4B, SH3BP2, TICAM1, SIN3A, TEX2, PDS5A, DSG3, SLC12A7, GPBP1L1, IRAK1, MAPK11, CARMIL2, CRCP, TMEM51, LPIN3, ZNF415, ATG4B, PCDHA5, BAIAP2L2, LMCD1, DLGAP2, STK35, AKAP11, PCOLCE, SAMTOR, ZC3H11A, TSC1, SOX9, PPARGC1B, PUF60, SPECC1, USP10, MYH3, DPPA4, FERMT1, PARD3, PDIA3, ESPL1, TADA1, SETD5, SCAF8, TTF2, ARRDC1, RYR2, C3orf70, DMTN, BAHD1, KANSL1, NELFB, GARIN3, TADA3, NCOA1, CHD8, SLC12A2, NDFIP1, CACNA1A, EPB41L1, DENND2A, CCDC63, SRC, PSD4, NSFL1C, GON4L, ZNF347, KIDINS220, GCC2, EIF3A, SEC16A, HYDIN, CDC37, WBP1, PSMD9, SERBP1, H2AC14, DDX52, DCLRE1C, IL22RA1, RGPD4, CEP250, CFAP97, H2AC19, ABRAXAS2, PCLO, CEP295, WWP2, PVRIG, ELK3, MAST4, NEDD9, CDC42SE2, ZNF419, ZNF48, MEGF10, KIF1B, TALDO1, PCDHGB1, SDCBP2, LRRFIP1, KGD4, RGPD1, CHD7, FAM217B, BLM, GIGYF2, INO80C, CHD9, APPL1, GTPBP4, CHEK2, SHROOM4, PCDHGA8, SLU7, PTGER4, LOXL3, ATXN7, SLC5A6, BIN1, MDC1, VPS50, MTMR3, ALDH18A1, NCOR2, CAMK2B, UNC13B, INPPL1, SGIP1, DSC3, ICE1, LYST, PCDHGA6, IRF4, CRKL, NFRKB, GRSF1, PHETA2, SLC13A3, AP2A1, PCBD1, SQSTM1, VIRMA, LAT, RFX7, NEUROD2, TIMCC, DTX2, POM121, AMPH, CATSPER2, PIP5K1C, CARS2, PMS1, MAP6, PTPN22, GAB2, SHISA5, HIVEP1, NACA, SPTBN1, TMEM237, NCCRP1, NHSL3, MAP3K2, USPL1, FAM186B, EEA1, ARHGAP12, PAIP2, BSN, CHD2, CLIP1, SLC9A1, KANK4, ANKRD17, IPO5, FGFR2, PRRT4, TNRC6A, DCHS1, MIA2, RGL3, IRS2, RSBN1, ZNF773, WASF3, GRIA2, ANK2, RUFY1, ZNF407, MAMLD1, ALMS1, JCAD, GLI2, CNOT2, EPB41L3, NUP155, PDLIM4, AEBP2, SPATA31A6, AKAP1, SMG9, JAK2, NR4A3, TMEM151A, TMEM209, NACC1, DUSP4, FASN, NAV1, SLC6A11, IDS, PCDHGB3, SUGP2, GNL3L, EFS, QSER1, SPIRE2, MED12, AMER1, USP37, TRMT5, GHR, MAP3K1, LMTK2, LPIN1, ITK, TSPY2, GNL3, ZP3, CFAP36, PPP1R12A, TREH, WNK1, F2RL2, ETV3, IGDCC4, ZNF600, FCHO2, FRMD4A, CGNL1, ERC1, PAK4, SHROOM2, PCDHGB5, FNIP2, CCDC71L, KLF12, SMARCB1, ZFYVE16, CALR3, VAPA, RRM1, MRPL49, SMCR8, PLEKHH3, POLH, USP6NL, MAP3K20, UVSSA, NBN, UBXN1, CTTNBP2NL, DISC1, CD109, CENPV, FRMPD1, DHX29, ADD1, MMUT, PCNT, PLCB4, COBL, MED15, TGM1, SEC14L5, RGPD8, SHROOM1, PPP6R1, SEMA6C, C1orf216, SMG1, TFG, KIF26B, MIGA2, MTA1, HNRNPC, HSPB1, UNG, SASS6, SPON1, CCDC88B, STAM, KIAA1210, OSER1, KCNA5, PHIP, SUGP1, CYP24A1, MTDH, PRKCE, DOCK4, NPAS3, RECQL5, MLLT10, DTX1, YIPF4, NCKIPSD, LMTK1, OSBP, TCP11L1, AJUBA, STRA6, PXN, FCAMR, SHROOM3, AP3D1, H2AC8, AHNAK2, PROM2, TRIOBP, POU2F1, ZFAND2B, FOXK2, GAK, FAM110B, BMI1, PIEZO2, ULK2, MIS18BP1, PER3, C6orf47, LRRK1, ING3, MTMR14, PPFIA2, HAX1, SHTN1, SENP5, LRBA, MAGI1, TMEM201, NUP98, RABGAP1L, CNOT12, KIF25, ADNP, PCDHA7, BCL10, RAD18, RALGAPB, RABGAP1, LSAMP, ELFN1, SSRP1, ZPR1, USP24, TOX4, MPDZ, BRD9, GPR143, PCDHGA7, PSD3, AGBL5, KMT2E, ADAM15, ASAP2, CDK13, MLH1, ROBO2, RTN4, ZYX, EPOR, HUWE1, CHAMP1, PIWIL4, MARK1, RET, ZBTB4, PRRC2A, RTL9, PRMT2IP, RRM2, MYO5B, CAND2, SMARCAD1, MYO18B, AGAP2, APOL2, NOM1, SPRY1, WIPF1, VAX2, NOSTRIN, BORA, CBX6, PLSCR3, ASAP1, PPP6R3, LATS1, PGCKA1, PCDH18, TUBGCP3, ZRANB2, SRCAP, ACY1, RAPH1, SMAD4, TSPY1, ITSN2, PLEKHM3, MAGEE1, FYB2, CEP170, ITGB4, CBR1, IFFO1, CUBN, KDR, IRF2, IGSF9B, WIPF2, AKR1A1, PHC2, NPLOC4, TMEM94, ITIH6, KLHDC4, TMEM59, LMTK3, DAB2, CLASP1, NSD1, ATM, RABEPK, HECTD1, CIC, SAP30BP, MUC7, TPR, FAM161A, MLLT6, EPS8, SH3BP5, FRS2, ITPRID2, CFTR, ZNF8, PALLD, FSBP, DUS3L, KDM6B, ARL6IP4, IQCE, LEMD3, TMEM207, CC2D1B, ESR1, LENG8, TTC9C, TMEM200A, PPP2R5B, C8orf88, UIMC1, ZC3H12A, SP3, N4BP2, ZNF205, JADE1, NGEF, CNTRL, ANAPC1, DENND2B, RHBDD1, CREB1, ZMYND8, ASNS, DCDC2, ZMYM1, ZNF148, NDFIP2, HIVEP3, UBR4, GOLGB1, H2AC7, RTTN, SALL2, TRIM62, ROR2, NUP214, GLCCI1, TRAM1L1, TRERF1, SV2A, MYBL1, TRIM4, N4BP1, PTBP3, NDUFS3, NFATC4, HNF1B, ATXN1, SAP130, ARX, BRCA2, HIC1, PKD1L2, PPFIA1, TP73, SCIMP, GSPT2, CDHR2, RIMBP2, USP4, CDH2, PRKAA1, ARHGEF11, MYO7B, PAK1, FAM193A, CPEB1, WDR18, ZFHX4, PHETA1, BRSK1, FGB, SNTA1, TSHZ3, GTSE1, SLC16A9, ZC3H13, HNRNPK, SHC1, EIPR1, BRCA1, NKX2-2, MDM2, BPNT2, TCF12, CRTC2, GLIS3, TBR1, SNX10, GCM1, RNF111, HNRNPUL1, GADD45GIP1, NUMA1, TESC, RFWD3, NOP2, ZRANB3, UBQLN1, GRM1, SIPA1L3, PLCB3, TJP1, ATXN3L, SKI, SHKBP1, RGS18, KLC4, ALKBH5, EZR, NEK1, SPAG5, SNX17, RUNX3, GAB1, DAG1, MTCL1, TTC3, ACLY, WASHC1, ZNF622, DOCK2, PRKCZ, RFX2, ARHGEF5, MGA, FBXW11, THAP4, SPNS1, ATP2B1, UBQLN4, VPS35L, INAVA, SPHK2, MPRIP, TAB3, PCDHA8, SPRTN, MSI1, ZNF165, LYPD5, ARAF, MLXIPL, HOXB5, JUN, PEX5L, MAGEA10, EPS15, OR10H5, PPP1R14A, TMPO, OTUD6B, ESS2, RTN4RL1, CCDC92, EIF4G1, EPS8L3, RNMT, HIPK2, C2CD2, AKAP13, ZFYVE19, STARD10, JMJD1C, DIP2A, SERF1B, ZNF532, NFKB2, BRAF, TOM1, TCOF1, CFAP65, NFIL3, TTN, UBAP2L, IRF2BPL, NRIP1, CGB8, ZNF473, ENDOG, IGFBP1, NIPBL, SACK1H, UBA2, ZBTB44, SEMA6B, BAG4, PLA2G4D, KDM2A, MYB, ATXN2L, PI4K2A, CHEK1, RIN1, OBSCN, ESAM, IL27RA, AMOTL2, NCBP1, INCENP, SUZ12, KRT13, CAMSAP2, FNBP1, DOK1, OR1N1, OBI1, SATB1, LCA5, HNRNPL, SZRD1, RNF19A, MAVS, ERCC8, SLC25A23, NKIRAS1, CACNA1E, ABL1, PSME3, ZC3HAV1, CBFA2T2, SCN2A, RUSC1, WTIP, MED17, CIRSR, GPRC5B, ATRX, MGRN1, CEP192, KNL1, PML, NDUFB8, GRIPAP1, NUCB1, NR5A2, PDZD2, TPD52L2, PPP4R4, AKAP9, GATAD2A, HOXA1, NBPF11, ZNF768, PCDHGB7, WNK3, RGPD6, MTUS1, ZXDC, FYN, KHDRBS1, DAB2IP, CLSPN, SYCP2L, SLC1A2, ANO2, RANBP2, RBL1, PPP1R16A, SCAMP3, IRS1, CHCHD6, HDAC5, USP54, ANKRD52, MTF1, CBX1, SEH1L, CDV3, RHBDF1, MAML2, TAF7, NXF1, KRR1, CCNH, PCDHGA3, TMEM184B, ICE2, SPTAN1, PPFIBP2, FOXK1, SORBS1, PKD1, METAP2, ATG2A, LMNA, C12orf71, MYO9B, POM121C, BCR, DFFA, DCAF1, CDKN2AIP, DSG2, NRBF2, IQSEC2, ADAMTS14, YTHDF1, CNKSR3, SPINDOC, GPKOW, SLC34A2, SH2D3A, UVRAG, CASS4, HOMEZ, PGRMC1, IQSEC1, CTDSPL2, SULT1B1, ZNF362, CECR2, SCN10A, RILP, TULP4, OR56B1, PCDHA12, H1-2, ATP11B, ZBTB38, RAB3IP, SLC67A2, GRIN2B, PDE3A, LRP10, ADAR, PIWIL2, NCOR1, IP6K1, ZNF471, PLCH2, ABL2, PRKDC, MYOM1, CADM2, WDR90, BCL11B, CTSB, AKAP6, HOXC10, RRBP1, ETV6, SMAD6, KRT31, NIBAN2, PHRF1, NDUFB3, PHF21B, NUMBL, PRCC, ZNF777, CRAMP1, NFKBIE, IL16, TC2N, SRRM4, GRB10, SHISA6, PALM, WBP2, SSBP2, ERCC6, NYAP1, ENO4, PRRC2B, CDYL2, MKRN1, HTATSF1, PPIP5K1, AFAP1L1, FANCE, PCARE, RTKN, MS4A8, NUFIP2, NHS, VSIG10L2, H2AP, RPH3AL, LPA, TNRC18, SON, SUFU, ADGRG1, STMN1, NOTCH3, ING4, ZNF469, EPHA2, ANKZF1, CCDC66, RNF168, LDB3, WTAP, CSTF1, SRF, HSPA12B, NUP153, MLLT1, TMEM255B, BECN1, MAGEL2, GOLGA8R, DDI2, PIP4P2, PHLPP1, NELFA, KIAA0586, RPS6KA4, DISP2, EHBP1, PIKFYVE, MAP4K5, CMTM4, ANKRD11, HOXD10, FNBP4, ORC3, USP28, CEMIP2, KAT5, HERC2, PRRG1, YLPM1, MUC1, DICER1, AFTPH, UBN1, ZNF281, MYPN, RBBP6, INPP5D, MAP3K4, ARHGAP9, ARHGAP31, OSBPL7, RESF1, SP110, ATG4C, CTDP1, UBR5, NCOA6, SRSF4, HEY2, UBFD1, PLEKHG3, MINDY4, PCDHAC1, LRRK2, MAN2B1, VSTM2A, LMO7, PDCD7, CR1, EDRF1, SEC62, SPATA31E1, SCYL2, PCDHA3, PCDHA10, PHACTR3, CPEB4, PCDHA11, RSPH10B2, COP1, SHC3, SKIC2, SRRM1, SIM2, OBSL1, TAB1, IGF1R, ZBTB43, WAC, NEDD4, CR1L, PALM2AKAP2, MAP1S, GTPBP1, PCDHGA5, OSBPL11, SIPA1L1, AKNA, BBX, CLNS1A, NSUN7, GRAMD2B, TTYH3, CACNA1I, CDAN1, PRUNE2, NEB, AHDC1, SGTA, TAF6L, CEACAM6, APOC2, HDAC4, SUPT6H, DMD, ARHGEF17, SYNE2, THOC1, RARS1, SLITRK6, NUP35, AGPAT1, PLEKHG2, UBE3A, CTAGE1, RSF1, C2CD4D, PCDHA1, RTN3, GGCX, SOS2, ARID4A, TNS3, POLR2A, NPIPB5, WASF2, LRFN5, CAAP1, TASOR2, EIF2AK3, KMT2D, KDM6A, XRCC1, HDLBP, GCFC2, SLC6A8, TRPM7, EME1, PEX5, FOXN3, ZHX3, ZNF609, ZC3HAV1L, PSD, HIPK1, KAT14, NEFM, TIAM2, KIAA1671, UHRF2, PDCD1, POU2F2, CACNB4, FGFBP3, MLLT3, ARNT2, RSPH10B, TAF3, COL18A1, APC2, NSD2, FBLN2, MYT1L, PHC1, CEACAM5, ARID3A, PCDHA6, MYBPC1, CCDC144A, TP53, PRDM2, ADAM32, TCF7L2, KRT1, PIAS2, TRPV5, CAMSAP1, DUSP10, PCDHGA9, FOXP4, LARP4B, CDC25C, TAF6, PCDHGA4, BICD1, DNAH17, WDR83

Column: MSB-18-e10584-s009.xlsx-EV_11b_PTMs_in_Peptide_Motifs-Unnamed_4
Caption: to identify binding interfaces that overlap with disease mutations (Dataset EV10) or phosphosites (Dataset **EV11**)  Dataset EV11  Click here for additional data file
Genes (638): OPTN, MFSD8, MAGEA10, TESC, IFI16, UBR5, ANK3, CR1L, PCDHA7, ZC3HAV1, BAG4, NDFIP2, PRRT4, ZMYM1, PALMD, ESS2, TRIM25, MYO7B, KIF2A, FGFBP3, CHEK2, SLC1A2, PTPN6, TC2N, CC2D1B, KIF1B, TOM1L1, BMI1, RAD18, ITK, HIPK2, MTA1, DENND2A, ERCC6, CHD9, PRDM1, MSI1, RUNX3, POGZ, SATB2, FSAF1, PIK3C2B, TCF3, ESPN, CLIP2, KMT2D, PRRG1, PCDH1, NR4A1, IRS1, NHSL3, TAB1, PPFIA2, MDM2, NIBAN2, ZNF600, TMEM51, MADD, TALDO1, SCAMP3, CALR3, TOX4, CARD14, ZBTB7B, DUS3L, ERBB4, MAST2, CARS2, ZMIZ2, SH3BP2, RGPD6, DCDC2, SGIP1, BCL11B, ZBTB10, ZRANB3, ALKBH5, PCDHA12, GON4L, ZNF469, TMBIM1, SUSD6, TTC28, HIC1, POM121C, KANSL3, AFF1, SZT2, ARID4A, RER1, MS4A8, HDAC5, HERC2, OCLN, BCOR, TULP4, UBR4, ATG4C, CR1, TRIP6, OSER1, ARHGAP31, SV2A, PLPP6, ACLY, AP2A1, IRF2, BCORL1, PSME3, ZBTB4, LARP4B, FOXO3, SCAF8, MSL2, REEP4, EGFR, LMTK1, MASTL, MAPK11, UBN2, CEBPB, PUF60, GNL3, ZBTB46, ATF6B, NSUN7, VPS54, C16orf54, BNIP3, USP4, MAP1B, PPP1R9A, LITAF, LPIN3, FUNDC1, CENPC, GBF1, RNF19A, MYT1L, BECN1, MAGED4B, CTDSPL2, DDI2, FZD5, CSNK1G1, EWSR1, PCDHA8, ADGRG1, EIF4G1, PCNT, GATAD2A, LDLRAD4, SYNPO2, MTF1, KIF21A, SON, PML, OTUD7B, TAF4, FAIM2, WBP1, PHKB, ARHGAP9, BCAR1, PIAS1, PTCH2, CEP57, HOXD10, NEDD9, KMT2C, TP63, HSPA12B, PTK2, DMD, PCDH18, WDR90, ADGRA3, MTCL1, RANBP3, BCL2L13, PEAR1, PRUNE2, TCF20, RGPD3, EPOR, JMY, CNOT2, SNX17, STRA6, CAMSAP1, ABLIM2, ZPR1, KLF12, PI4K2A, EPHA2, HNRNPUL1, SEMA6B, RTKN, DNASE2, PPP1R12A, UTRN, CACNA1E, HYDIN, DCAF5, SPTBN1, ICE2, RNF38, TBC1D5, BNIP3L, WTAP, DCLRE1C, DTX4, CRTC3, AMOTL2, PTPN22, PLCB3, CEP44, MGRN1, ENDOG, PIP4P2, TCP11L1, ALMS1, SKI, TP53, MAP1A, MED15, JMJD1C, MPRIP, PPP1R12C, DAB2, KDM3B, ERBB2, AP3D1, FERMT1, PCDHA10, RNASEH2B, RGPD1, SMARCB1, CDH2, N4BP1, SCN2A, NSD3, SRRM2, PPIP5K1, ABRAXAS2, NEFM, RTN3, PCDHA5, ZNF419, TAOK3, HDGFL2, PPP1R13B, KLF5, NFIB, NOP2, CCDC61, FAM110B, RGPD8, TPX2, ATXN2, PPARGC1B, USP24, KDR, PCDHAC2, EIF4EBP1, DLGAP5, BAIAP2L2, NDE1, LCP2, SHROOM3, SHKBP1, SASS6, SYNE2, PLEKHA6, SQSTM1, ZFP36, SCYL2, PDCD6IP, WNK3, PCDHAC1, ATXN7, SORBS2, CAMK2B, TBL3, DCAF1, ADD3, IRF2BPL, EDRF1, ZC3H11A, PPP1R16A, IGF1R, LMTK3, AFAP1L1, GAB2, HNRNPU, C2CD4C, DPPA4, RAPGEF6, DOCK1, CEP250, EHBP1, SPEN, APPL1, SERBP1, PEX5, PHACTR4, TGFB1I1, INPP5D, ERCC8, RSBN1L, ZNF532, NACC1, FAM171A1, MAF1, PLEKHO1, HGS, TMEM184B, MAGEC1, MLANA, SLC12A2, TBK1, BAIAP2L1, CDKL5, WDFY3, SEMA6C, CHD8, CASC3, MAST4, MUC5B, CCSAP, RNMT, TP53BP2, SEC62, PPP4R4, ARHGAP35, ARL6IP4, FOXK2, SRRM4, ADNP, GRAMD1B, CCDC6, AGFG1, PHIP, SYTL2, FOXP4, MINDY4, USP6NL, ARNT2, ZNF777, ANKZF1, MEF2C, RET, PRRC1, CCDC15, LMNA, ATF6, TOB1, CDC37, UBA2, TJP1, SPRTN, PDLIM7, CEMIP2, RESF1, KNL1, PGRMC1, HTATSF1, SRF, SIPA1L3, SUZ12, SCIN, DLGAP2, EP400, PNPLA6, CEP170, BSN, CDV3, STAU2, PSD3, MYBL1, POLA1, CHAMP1, SYNPO, SLITRK6, TOB2, SRRM1, FNBP1, CAMSAP2, BMP2K, PTTG1, SH2D3A, ARL6IP6, SYCP2L, CBX6, SACK1H, SEC16A, ZBTB44, LYST, ZNF773, LPIN1, HECTD1, LENG8, PCDHA6, FIGN, RBM14, ARRDC1, BRD9, HMCN2, NDFIP1, MSANTD4, ARHGEF5, WEE1, ACE2, SYNM, NFRKB, CASS4, RTTN, CBL, ATXN2L, PAIP2, NIPBL, CIRSR, ATRX, NPAS3, SPMIP4, ZFAND3, PRRG4, INAVA, MIGA2, GSPT2, C6orf47, PHC3, MRTFB, DLGAP4, YLPM1, MTMR3, CCDC88C, TMEM237, METAP2, TNK2, MBNL1, PCF11, NUP155, SUFU, GLIS3, DOCK4, POM121, CAND2, DEAF1, NUP214, FYB2, UBN1, RANBP2, MICAL1, NXF1, TMEM115, AHNAK2, GLI3, CGB8, ZHX1, WIPF1, SH2D3C, BIN1, ARHGAP32, HJURP, VAX2, INPPL1, CLSPN, MAVS, SHROOM1, DMTN, GPRC5B, SNX10, CHAF1A, NFATC4, HOXA1, PCDHA1, STK4, MLLT6, TADA3, MKRN1, SPATA31E1, CLASP1, SMCR8, SOS1, CEP131, IRS4, GRSF1, GTSE1, IPO5, NASP, ASNS, EMD, MAP6, PPP1R14A, CMYA5, XRCC1, CUL4B, ZFYVE16, ZNF423, SLC67A2, OSBPL7, ZNF462, EZR, ESPL1, BRCA1, MAP1S, PPFIA1, TOM1, N4BP2, PCDHA4, GULP1, RTL9, TSHZ3, ZBTB21, PALLD, PHLDB1, ABL2, AKAP13, SLC16A9, PEAK1, SMAD6, PLCB4, CIC, GCSAM, YIPF4, KIAA1217, TACC1, NCOR1, PCDHA13, C16orf46, TFG, RNF168, MNT, ABL1, SLC35A5, C6orf132, PXN, ASXL3, CGNL1, UBQLN4, TRMT5, GNL3L, SNX30, PTPN12, TTYH3, IPO7, RGPD2, UBAP2, ANKRD17, SLAIN1, KANSL1, NRBF2, THAP4, POU2F2, ADAM32, PCDHA3, WNK1, NUCB1, AHDC1, NUMA1, JCAD, BPTF, MYPN, GNG5, UVRAG, MYO9B, PIAS2, RHBDD1, INTS6, SUGP2, ANK2, TANC1, MYO1E, SMG1, PHACTR3, PKD1, TNIK, PRDM8, SUPT20H, SPECC1, MLLT10, HDAC4, ANAPC1, METTL25, CGB7, MAGI1, NKIRAS1, IKZF3, ZYX, BRSK1, C19orf47, WIZ, TPR, MDC1, AMER1, MYBPC1, CNOT12, APOL2, JUN, ATP2B1, MTSS1, TRIM4, CNKSR3, MGA, TMEM151A, NAV2, RYR2, MAGEB18, NYAP1, CDK2AP1, RABGAP1, NPIPB5, OSBPL3, WIPF2, CHCHD6, PCDHA2, CBFA2T2, SRARP, PPFIBP2, CDKN2AIP, ZBTB43, SLC25A32, TSC1, PCDHA9, CELF1, SZRD1, PCDHA11, SCN3A, HMGA2, TCOF1, MYCT1, KDM6B, ITPRID2, LRP10, AJUBA, CEP85, ARHGEF11

Column: MSB-18-e10584-s007.xlsx-EV_Dataset_6a-Unnamed_1
Caption: Fig S4B and showed it binds with low affinity (K I 355 μM; Dataset **EV6**)  Dataset EV6  Click here for additional data file
Genes (19): ATF5, KLHL24, RANBP3, TPTE, NYAP1, PTTG1, MITF, NUMB, NUP153, KPNA2, PLEC, KIAA1671, RNF115, NFE2L1, PIP5K1C, CFAP36, TP53, MAP1A, GTSE1

Column: MSB-18-e10584-s007.xlsx-EV_Dataset_6b-Unnamed_1
Caption: Fig S4B and showed it binds with low affinity (K I 355 μM; Dataset **EV6**)  Dataset EV6  Click here for additional data file
Genes (16): ZMIZ2, CTDSPL2, ADNP, DMTF1, SPRTN, ZRANB3, MRTFB, NCOR2, KDR, PLEKHG4B, SCAND3, HNRNPC, ZNF532, HJURP, AFF2, TPX2

Column: MSB-18-e10584-s004.xlsx-EV_Dataset_2b_Result_overview-Unnamed_2
Caption: a benchmarking set of 34 SLiM‐binding domains from 30 domain families (Table 1, Dataset **EV2**)  Dataset EV2  Click here for additional data file
Genes (38): TLN1, ZMYND11, SUMO1, CLTC, PEX14, AP2B1, EPS15, CLIP1, EIF4E, KPNA4, PABPC1, CEP55, SUFU, KEAP1, SIN3A, CRK, IRF3, YES1, TNKS, MAD2L1, OXSR1, MAP1LC3A, PTK2, VASP, MAP1LC3B, SPSB1, ANKRA2, YAP1, CALM1, SFN, MDM2, KLC1, TSG101, PDCD6IP, NEDD4, DCUN1D1, WDR5, USP7

Column: MSB-18-e10584-s012.xlsx-EV10a_Mutations_in_Peptides-Unnamed_4
Caption: annotation was then used to identify binding interfaces that overlap with disease mutations (Dataset **EV10**)  Dataset EV10  Click here for additional data file
Genes (139): NOTCH3, GATA4, SCN5A, POLK, TP63, KCNA5, CIC, RD3, CENPF, LDLR, HUWE1, TAB2, NF1, CDH3, ILDR1, USP9X, PKHD1, WBP2, RUNX2, TBX5, DOK7, ZNF469, SCN9A, WHRN, TTN, SKI, IHH, LITAF, SGSH, PBX1, CHD7, PQBP1, GCM2, SBF2, PCNT, GLI3, CUL7, ATP7A, BMPR1A, NLRP1, INPPL1, CDH1, SUFU, DYNC1H1, SIX3, PDE6A, PAX6, NEDD4L, APOC2, GLI2, RPGRIP1L, ASNS, SH3BP2, SMN2, GCK, MAPK8IP3, CCDC88C, VCL, RBM20, STRA6, ASXL1, FLVCR2, STAT2, NKX2-5, PDE3A, CNGA3, ERCC6, SGCE, MLH1, TSC1, FOXP1, TFG, KMT2A, MRPS2, SCNN1B, SLC12A3, MEOX1, MEGF10, LRSAM1, OSTM1, AMELX, HNF1B, ZNF526, LMNA, FOXN1, ANLN, NDUFB3, CMYA5, RYR2, ATRX, OCA2, CHMP1A, BRCA1, MESP2, EMD, NOTCH2, MAFB, MEIS2, SCN1A, DNMT3B, KAT6A, TCF20, TSEN54, SRC, NFKB2, F12, PTPN22, JAG1, RARS1, SMAD4, TMEM67, RET, SLC26A4, MED12, BRCA2, POGZ, RETREG1, NEK1, NIPBL, UBQLN2, HSPB1, IDS, ABCC6, PPOX, MITF, BCOR, SCN3A, NALCN, PLEC, PRCD, LDB3, KMT2D, TP53, DEPDC5, NFE2L2, MAT1A, MYPN, SRCAP, FGD1

Column: MSB-18-e10584-s012.xlsx-EV10b_Mutations_in_Motifs-Unnamed_4
Caption: annotation was then used to identify binding interfaces that overlap with disease mutations (Dataset **EV10**)  Dataset EV10  Click here for additional data file
Genes (45): BRCA1, SCN9A, SMAD4, WHRN, RYR2, NF1, STRA6, GCK, ABCC6, MITF, SUFU, CDH3, POGZ, CENPF, EMD, SH3BP2, TSC1, AMELX, USP9X, VCL, IDS, DEPDC5, BCOR, NOTCH3, OCA2, SCN5A, MAFB, NFE2L2, TFG, GATA4, KMT2A, NKX2-5, BMPR1A, PAX6, DOK7, PLEC, ZNF526, TTN, ATRX, LMNA, PTPN22, LDB3, ERCC6, KCNA5, RET
